Paper: PMC6796430 (part 1 of 3)
Gene lists read by software from the paper's tables and supplementary files (Rummagene). Names were converted to human gene symbols, whatever the organism studied; row order is not kept.

Column: 12885_2019_6217_MOESM3_ESM.xlsx-RNAseq_A549_YMvsA549_DEG-Gene_id
Caption: To validate that STAT**3**  Additional file 3: Table S3. Differential genes in the YM155-treated A549 cells analyzed by RNAseq. (XLSX 160 kb)
Genes (1465): TSC22D2, MVB12A, NPC1, ITPR3, LARGE2, USP5, FAM53C, MUC5B, MYO5A, MID2, DUS1L, DMXL2, PPP2R2A, PIM3, GFPT2, C11orf96, RFFL, STOML2, ANTXR1, RHOBTB1, AKAP12, ATP5PF, PRSS23, ISCU, SP3, KDM3A, AFMID, HPS6, NAB2, RNF220, OPTN, HSPA6, RALB, TNFRSF10B, ANKRD50, ETFB, SPSB1, NFKBIE, QSOX1, REEP2, TNFRSF10D, PNP, CLIC4, MAF, PDGFA, PTGES2, IRAK2, SERINC1, BCL6, SEC24A, GSTZ1, MICOS13, USP36, NAT14, L1CAM, FAM13A, DUSP1, NDUFAF8, REEP4, SCAND1, PCCB, MCM7, FNBP1L, PBK, ETS2, HNRNPLL, RHOV, ARL2, PPARG, POFUT4, TRAPPC2L, CXCL8, COMTD1, KDM5C, TMEM205, TSC22D3, EDEM1, LSM4, SPRY4, CRLS1, SLC5A3, SLC7A11, SH3KBP1, EIF2AK3, NEFM, USP12, TIMM10, MSL1, MR1, ADAMTS10, CELSR2, PMAIP1, GOLGA3, CREB1, RND1, UBAP1, FAM199X, FAH, NEDD8, SEC24D, H2BC18, DYNC1LI2, PCSK1N, PAM, CDCP1, FGFR4, HAS3, NUDT18, CSNK2A1, COQ8A, FERMT2, GRB10, PGM2L1, TFF1, WWC1, MRPS26, ENTPD4, ZNF592, ALDH7A1, MMP15, LDHA, MAP2K1, WDR45B, AMIGO2, GREM1, NAA10, FAM162A, RSRC2, PCK2, CLTC, NRIP3, LAMC1, KIF22, CCDC34, TRRAP, TSR3, SPSB2, RNF144B, AKR1A1, IER3, BCAM, PRRC2C, CALU, CDKN1C, DSG2, SACK1G, ELL, CHML, NET1, RPL26L1, AMPD3, STK4, GZF1, SCARA3, APP, DHX30, HKDC1, CETN3, MTUS1, PRRC1, EFEMP1, MON1B, ANAPC13, GALNT1, RSPO3, KCTD9, DUSP10, ALDH3B1, ATG9B, TSPAN33, PIM1, LY6E, DUSP5, KAT14, IRF3, CSRP2, AGR2, ATP2B4, VARS1, CYB5A, SYNCRIP, SLC25A36, TSPYL2, TNFRSF11A, SRPK2, RELT, MAGT1, BMP6, ZFP36, CYP24A1, GSTP1, PIK3IP1, HAPSTR1, NTHL1, NUFIP2, SEMA6B, DMTF1, CYBC1, BICD1, STEAP3, ITGA5, PEG10, TSKU, SCO1, CXCL3, F3, ROGDI, SMG1, CDK1, BAG3, ELL2, EIF4G2, DIS3, TNFAIP3, RICTOR, MCTP1, CHD1, EIF4A3, SON, MEF2D, PTGR2, KHDC4, IPO7, NDUFB1, PPIE, RAI14, NKTR, GBF1, HSPA1B, CNP, RAB8B, UBC, SH3BP2, KLF7, PGRMC2, NFKBID, HIF1A, ABCF2, C2orf68, TIPARP, SF3A1, RGS16, TNFSF9, MIF4GD, ARHGAP26, MAPK6, BCOR, APAF1, SERTAD3, FOXN2, APOE, EHMT2, SDE2, CELF1, PELO, CRTAC1, PIR, MINK1, HPGD, METRN, IMPA2, PLEKHO2, TRIM47, TRANK1, FOS, FASTK, UROD, MYEOV, GTPBP2, NFYA, LANCL1, PPP4R3B, GPI, LOXL2, RPUSD1, PDLIM5, FTSJ3, SLC25A1, HDGFL2, PARD3, EMP1, ISOC2, GLRX5, PSAT1, CHST7, SPAG9, GLIS2, NGRN, RAB26, DNPH1, PDHB, HSPH1, HNRNPH1, COG3, COA4, THBD, MNT, NR4A1, SPTBN1, ODC1, PXN, KANK1, ALDH4A1, SPTAN1, NCOA3, SDSL, LRP11, PLEC, ATXN10, TRIM16, TRIM11, PNRC2, H4C8, CCS, CD164, AKR1B10, KIRREL1, PRSS3, CERS2, FRMD8, BCL2L2, MRM1, C1GALT1C1, TUT7, AHDC1, MAFB, SCN1B, POLR2A, STARD7, HTATIP2, PRKAB2, CBL, SLC35F6, FUCA1, TRIM3, MRPS34, GPRC5A, CBR1, PYGL, NDEL1, TRAF4, MAFK, UACA, VEGFA, KDM5B, ARAP1, SIRT3, SLC6A6, ZSWIM7, SERTAD2, EEIG1, ARL4D, EBNA1BP2, CNOT8, FBN2, LRP5, SOCS1, RASD1, NAGLU, RIPK4, ARFRP1, AOPEP, ORAI2, MTLN, HPS3, UHRF2, GSK3B, HSPBP1, ZEB1, KIF16B, JUNB, CORO6, NAXE, GFRA2, EML3, JMJD6, PTPRH, EFEMP2, TMEM106B, PSMB6, HERPUD1, TMEM158, NR2F6, CSTPP1, DNAJB9, PRKCA, SMO, TAOK1, MAFF, AFF4, NR1H2, BOLA1, PDGFRL, UBE2H, ARHGAP5, TYMP, NAA60, FADS2, BEX4, ARHGEF2, CSF2, RHOBTB2, HCAR2, ARHGAP21, CNOT1, MIDEAS, CDH1, RBPJ, SPEN, ARF6, EVA1C, FGA, ENGASE, AEBP2, NUSAP1, PCED1B, RNF5, RAB11FIP1, CORO1C, IFITM2, NEURL3, GAPDH, TBCD, CLDN12, PIK3C2A, USP37, TSPAN14, ERBB3, HBEGF, GPATCH2L, SEC61G, BAIAP3, GRAMD1B, TMEM250, FOXC1, SPAG7, IL6R, LRWD1, RASA2, CLN8, ZDHHC9, KMT2A, ZBTB5, PJA1, TMEM97, LCN2, MEX3C, ACBD3, PSMB3, CTDSP1, HMGN3, ARRDC3, MSRB1, ISCA2, HSD17B10, BABAM2, ATP13A3, LXN, MGST1, PLAUR, MAP4K4, ARSL, KAZALD1, RBM23, GPX2, DNAJC22, NHERF2, UQCR10, TBL3, MRPL4, DDX3X, PGK1, MBOAT2, BAMBI, HSPA5, CXCR4, FLNB, MECR, FGFR1, SNAPC5, NEFL, ZNF526, MRPS7, SLC27A2, PORCN, CAP1, PAG1, DPP7, RNF19B, EPDR1, TYSND1, MGAT5B, G6PD, SHMT1, LETM1, SMIM30, CFH, INHBA, HELZ, SLC20A1, NDRG1, EID2, TMEM147, EXOSC2, PPARD, CITED4, DSP, RGP1, PER1, PTGER4, PCIF1, HSPA1A, OXSR1, GET3, P3H3, TNS4, WSB1, COA3, USH1C, LMAN1, TMEM134, ALDH1A1, KCNMA1, MAN2A1, NFIL3, KIF12, SLCO4A1, DCBLD1, IGFN1, PBX1, WHRN, TNKS, NNMT, PON3, ABCA1, SPTY2D1, TRIM25, ICMT, MKKS, ZNF697, CENPB, GSTK1, MBD6, C8orf33, MSMO1, TM7SF2, TXNIP, PON2, MACF1, COX14, GGT5, ECI1, TMEM37, CD24, CD55, REEP6, ETV3, ARID3A, PEA15, CBX4, LAMC2, MCM3, BRWD3, ICOSLG, PIGA, DKK1, DDX39B, MIMS1, PHLDA2, CD59, POLG, MED13, RCOR1, PCF11, OSBPL2, GSE1, CFD, HGH1, NEMP1, RREB1, TP53INP1, ETNK1, MRPL2, RBM25, DEDD2, SOWAHC, TRAM2, ISG20, UGT1A1, INSIG2, ANTKMT, DARS2, KRT81, TGFA, AGO2, APEH, NDUFS3, TIGD5, EHD1, ERI3, ASB13, UGCG, DNAJB1, KDM7A, CRKL, FEM1C, SLC9A7, TRIO, ERF, WDR46, TRIM52, CTSD, CSGALNACT2, PLOD2, PPTC7, AKR1C2, RABL6, NCOA7, ZFP36L1, EPAS1, COASY, KRT15, IRF7, GHDC, TBC1D20, UPP1, RAB5C, ST3GAL5, DTYMK, FRMD6, PRPF38B, CTNNA1, SZT2, FGB, YOD1, CENPX, JMJD1C, FZD2, PCYOX1L, TM4SF20, PPP1R7, FNBP4, MSI2, RPUSD3, SLC38A10, CCDC137, OSER1, PLXNA3, BAK1, FNDC3B, LLGL2, DNAJB2, RESF1, G3BP2, AURKAIP1, TJP3, MACROD1, RUVBL1, HR, SQSTM1, C1QBP, KLF10, GPS1, FARSA, HGD, STC1, KLF6, TFPI, MAP1LC3B, DOK4, CENPT, H1-0, ELF3, OSMR, C9orf72, RUNX1, MET, EPHA2, MMP1, H2BC21, UBA6, SPRY3, EIF4A1, TREM1, ZNF143, IGFBP7, NOTCH2, LTN1, LOX, GABBR1, CDC42SE1, HSPE1, TM4SF4, SMIM14, GBE1, ZNRF3, CD82, SAV1, PHLDB2, BTN2A1, DOC2B, EP300, CRABP2, EHD4, TNFAIP2, CCDC186, FGD6, FOSL1, C11orf86, CHCHD6, OGA, SERPINE1, CCDC25, EGR1, CAPN12, FAM234A, RIC1, TMEM187, UBR5, MED15, MDK, TRIP6, IQGAP1, HIVEP1, STEAP1, ALDOC, GATD1, DENND5A, ZFYVE19, TIMM10B, LMF1, ITPR1, CTNND1, TMF1, LHPP, NLRP1, PRP4K, ANXA3, MAP2K6, KDM2A, BIRC3, TRIB1, SLIRP, PTPN1, CHORDC1, CSNK1E, SFRP1, PIKFYVE, HAUS6, CUEDC2, VAMP1, RND3, PEX16, C1R, PTTG1, PGM3, HDDC2, CCDC106, ST3GAL1, ITGB4, ATOH8, PRKCE, CSRNP1, DUT, ANKRD37, IL6ST, LAMA3, POLD2, FSTL4, MVP, ARID3B, INSL4, AMOTL2, WNT9A, PGD, BNIP3L, TMEM203, OBSCN, RNF169, MORC3, GTPBP1, RCCD1, CREB5, SLC16A1, KIF2C, ANKRD11, ERBB2, SEC24C, CCNT1, CXCL5, SMS, AKR7A2, GADD45G, NDUFS8, MTMR4, EID1, MTSS1, SMAD6, APRT, NICOL1, AHNAK2, CCSAP, NGLY1, IRF2BP1, PPP2R5B, BACH1, BIRC6, SELENOO, RARRES1, SIRT1, UBXN7, ING4, TMBIM1, RBCK1, PHB1, WDFY1, SRRM2, ZBTB11, SLC39A11, MINDY2, ZBTB10, CIMAP1B, GALNT10, TSEN54, ITPRID2, TOMM40, CUEDC1, AGFG2, ATP5MC1, MXD1, SLC22A3, GARS1, HDHD5, PSMA3, BRAT1, KLF4, VPS13C, RNF38, ITGA6, PBXIP1, SCRN2, KLC1, PLEKHG5, NUDT4, LDLR, NTRK3, EPHX1, ZDHHC12, LTBP4, LPIN1, TUFM, ALDH2, GAB2, OTUD7B, LRRFIP1, ZNF319, CEP170B, ARL17A, ADSS1, ASAP2, HSPA8, P3H4, ISCA1, RPL7L1, FBXO2, SMURF1, HSP90AA1, ABI1, EGR3, ZCCHC2, STUB1, TUBA4A, BACE2, GADD45B, BRD4, CYTH1, UGT1A9, ANXA8L1, CPEB4, DMRTA1, NME3, PJA2, SDC4, LRRC20, MNMIP1, RNF168, ATRAID, DDIT3, HMGCS1, SEC16A, SRRM1, CREB3L2, B3GNT5, KRT18, SOCS3, SQLE, PFKFB3, COL5A1, CSNK1A1, LAMTOR2, CISD3, ATP2B1, ASB1, HYAL2, ERRFI1, JUN, CDK12, NPTX1, PLA2G4A, AIFM1, MSRB2, TARS2, WTIP, FCHSD1, VPS25, BCL2L1, MYH14, CCL2, PTPA, SRM, CPS1, VWA1, RAB11FIP5, NUP58, WEE1, PITPNC1, SLC6A8, PAFAH1B3, HSPA2, NOSIP, POLDIP2, LRRC8A, DUSP23, PDZK1IP1, MAP2K3, EDEM2, DGCR6L, PPP1R15A, GNAI3, DAPK1, BAZ2A, FCGBP, GABRA5, IL15, C3orf52, AFDN, ALDH3A1, TRIM65, IL1RAP, LRP1, PLK3, TRUB2, FBXO11, RHBDD2, STAT1, NDUFA6, ABCC3, NDUFS6, LAMB3, MEGF8, TUBB2A, SUMO3, P4HA1, FA2H, ANAPC5, HSD17B8, HSPG2, OCEL1, CHCHD1, FLAD1, DCTPP1, RCN2, HILPDA, CD109, OXLD1, BRD2, MXD3, GEM, GNA13, MCRS1, ENTPD7, CLINT1, LGR4, CELSR1, CLK1, HMBS, TEDC2, MRPL34, MCM2, ACAT1, RASSF1, HNRNPL, KMT2C, ST3GAL4, SELENBP1, GALNT12, UCP2, TUG1, RRAGA, CNOT12, RBM42, ARGLU1, ZNF292, AURKB, C17orf75, MMP10, NR1D1, ABTB2, CDKN3, SMTN, NFKBIZ, MUC5AC, DDIT4, BTG1, PTGES3, DHRS3, LACTB2, HINT2, PIDD1, SLC9A1, UBE2O, FAM107B, CA2, CCM2, CDR2L, TGFBR2, UGT1A7, ARL8B, FBXL15, HK2, CDR2, DUSP8, SDCBP, ACBD6, MCL1, AAAS, RANBP1, RB1CC1, CNNM4, BPTF, NOCT, SINHCAF, KDM6B, CLPTM1L, F11R, TACO1, SLFN5, NDUFB10, RPP25L, SUN1, ERO1A, RNMT, KLHL15, PCED1A, TOR3A, ZNF207, ATP5F1D, ZMIZ2, SLC39A14, IGFBP3, SYNJ2, NAA38, TOB2, PPP2R2C, LTB, RAPH1, PEX6, GARRE1, CEP170, NMRAL1, TST, PAPPA, NXN, MZT2B, BPNT2, ACBD4, TNFRSF1A, CDCA2, SAMD4B, TCEA2, CD70, B4GAT1, C1QTNF6, MXI1, PRPF31, CCN5, PODXL, RHPN1, CTNNB1, ATXN1, AKR1C3, CIB1, FEM1B, PLEKHM1, BICC1, PFKFB4, GAN, ZEB2, BHLHE40, POFUT2, PSME4, LBP, CCNL1, DDX5, IRGQ, PDK1, SERPINB9, TAF9B, PTK6, C12orf75, SAMD8, ZFAND2A, ZNF267, RAP1GAP2, CTPS1, AKIRIN2, BIRC5, WIPF2, PRMT2IP, ARC, HMGCR, CACNG6, GPAA1, CLK3, PRDM1, DPM3, COQ9, SMARCB1, CXXC5, CXCL1, ZNF770, H1-2, MRPS23, BBLN, KATNB1, PNRC1, PLEKHA8, MEX3B, LAS1L, RAC3, GTF2IRD1, LRRC8D, SEPHS2, ANXA13, STK11, SMOC1, PMVK, GAMT, UQCC2, MYO9B, FAM219A, LRRC15, DOT1L, SAC3D1, NKX3-1, ERP29, PHF1, RERE, COMMD4, YPEL4, TP53BP2, ITSN2, PPFIA4, SEMA7A, RPA3, LRP3, ASAP1, TMEM160, ULK1, C5, MAGEF1, SLC7A7, ANGPTL4, SLC17A7, DCUN1D3, SETD5, NUDT1, CEACAM6, CDT1, QTRT1, ABCG2, PFDN6, REL, ADAM17, KIFC3, APLP2, TPBG, TNIP2, SOX9, RBM33, BTAF1, ERAL1, TMEM161A, NDUFA8, WDR26, NUAK2, SLC12A9, CASC3, BBC3, CAD, SBSN, RASSF10, SIAH2, AHNAK, WSB2, AKAP13, SPR, SPOCK1, RRAD, INO80C, ORMDL3, SEC14L1, UROS, FBRS, DIS3L, FGL1, PPIF, PLXNB3, IER5L, TNS1, PICALM, VIM, PAXX, SLC33A2, ZBTB43, AKR1C1, ERH, GABRB3, N4BP3, AEN, CAPRIN2, PA2G4, GNG11, P4HA2, NRIP1, NDUFB7, MCM4, CSF1, ZFC3H1, FCGRT, RFXANK, CCDC88A, ST6GAL2, ARL5B, NADK, TACC3, PATL1, NUMB, PSD3, GOLGA4, HIPK3, KIF5B, TRAFD1, RYBP, IGF2R, OGT, CCND3, PACSIN3, TKFC, ZNF217, SFN, LRRC45, TPD52L1, PLIN2, TNKS2, CUTC, SH2B3, UBP1, HELZ2, RLIM, GOLM1, NHERF1, EPHB4, ITPA, ARF4, MYLIP, DDX56, SNAP25, SACK1H, PCSK9, CLU, GIPR, ZMYM2, AURKA, MCM5, CLDND1, RECQL5, DNAJB4, SNAI2, CIDEC, ITGB3, ERI1, LIMD2, UFM1, HIC2, ALDOA, DDX17, GSDMD, RNPEP, STARD4, RBM12, GADD45A, MAP3K2, MLKL, TEX264, FSCN1, MARCHF3, DYNC1H1, DYNC2I2, SLC25A37, CDC42BPB, MRPL58, ANXA10, SPC24, SLX9, TRAPPC6A, PPP1R15B, ZSWIM6, KANSL1, CLMP, SNAI1, CEMIP, UBE2T, UBR4, BZW1, BDNF, NAV2, PGP, LAMTOR4, SAMD11, PPFIBP1, MRPL24, TAMALIN, ALDH3A2, CA11, SEC23IP, ARID5A, KCMF1, PDK4, OTUB1, NMB, WDR18, DENND4C, EIF5, INSIG1, YPEL2, HMGA2, DCXR, USP34, PADI3, TMEM255B, FARSB, FOXO3, RIOK3, MRNIP, MORC4, CLMN, MAPK8IP3, PHF3, NR2C2, YWHAG, IDS, MMP7, RHCG, MICAL3, EGR2, VLDLR, EXD3, IDH1, DYRK2, ABL2, PTPN6, PEPD, CPLX2, NDUFA3, KLF13, CLDN2, IRS1, KIF20A, SLPI, MRTO4, SDHAF1, PNPLA8, HEXD, RALGDS, FOSB, KLHL21, SPARC, MID1, GABARAPL1, IFITM3, CHD2, ADM, B3GNT2, BCL11B, TANC2, SLC2A3, NUP210, ID1, RPH3AL, FGF2, LAMTOR1, FAM168A, SEC31A, CD14, PRPS1, GALM, KCTD7, PLEKHG2, GFPT1, ECHS1, AVPI1, SH3BGRL3, SESN2, FGG, PPP1R18, EGLN3, SF3B1, NFAT5, THAP7, ENO2, RELA, RNF135, ITGA2, JCAD, MYADM, NR1H3, SLC75A1, LGI3, ZNF710, SERTAD1, ATF3, ACADS, SUSD6, ANXA4, TMEM129, SLC7A2, MICAL2, MIDN, HPCAL1, GALK1, NDUFV1, SNRNP25, IER5, ITPRIP, TFRC, ESYT2, GLIS3, DUSP6, SPTSSA, GUK1, SLC2A1, B9D1, TMEM39A, SLC48A1, CD99L2, TP53INP2, STC2, ANO6, WASF2, ACSF2, RASSF7, IFT43, YTHDF3, MAT2A

Column: 12885_2019_6217_MOESM3_ESM.xlsx-RNAseq_A549_YMvsA549_DEG-Gene_name
Caption: To validate that STAT**3**  Additional file 3: Table S3. Differential genes in the YM155-treated A549 cells analyzed by RNAseq. (XLSX 160 kb)
Genes (1471): TMEM187, GOLM1, PLEKHO2, SLC20A1, TRIM47, TSKU, C9orf72, CNP, GALM, BRD2, SPTBN1, FAM219A, RBM25, RABL6, PODXL, SCAND1, CLPTM1L, ITGA5, JMJD6, CDCP1, PMVK, PADI3, TMEM39A, MGAT5B, FERMT2, RNF19B, NAB2, NAXE, RAB11FIP5, CSTPP1, ISCU, CBX4, SMO, BPNT2, ZMYM2, PPP1R15A, GALNT12, TRANK1, BBLN, CTDSP1, ALDOC, GRB10, PAM, NADK, GBE1, USP37, GHDC, RARRES1, PELO, CRKL, HSPG2, SLFN5, LAMTOR2, EHMT2, IPO7, ARHGEF2, AGFG2, EXOSC2, PLEKHG2, NFKBID, RFFL, MAP2K6, RNPEP, HSPE1, AMIGO2, ALDH2, SLX9, MXD1, ARID3A, AKR7A2, TAF9B, GREM1, SIRT1, TARS2, FADS2, TNIP2, UROD, ZSWIM7, RASA2, CSRP2, DAPK1, SEC23IP, EDEM2, BCL2L2, COMMD4, TRIM25, HGD, FLNB, TUBB2A, MBD6, ZNRF3, PDZK1IP1, MRNIP, NDUFB7, CFD, ETNK1, MBOAT2, PDK1, DCTPP1, ARF6, UBA6, PHF1, HPS3, IRF7, BAMBI, BAZ2A, SDCBP, CTNND1, PPP1R7, DOK4, CDKN3, FAM13A, GTF2IRD1, RNMT, PTPN1, GARRE1, PGM3, UFM1, BCL2L1, AGO2, ARL2, ALDH3A1, CLK3, RRAGA, AKR1C3, PGK1, AMPD3, TFF1, TMEM250, KCNMA1, PFDN6, SMOC1, PNP, ENGASE, LMAN1, HSP90AA1, ARGLU1, LY6E, SLC75A1, MED15, AHNAK2, DENND5A, RANBP1, CDK1, DTYMK, APLP2, NR2F6, ASB13, NUAK2, RAB5C, MED13, SLC48A1, YPEL2, ELL, ODC1, SLC7A7, UQCR10, HAPSTR1, MTUS1, SLIRP, PCSK1N, PAFAH1B3, LETM1, CLDN2, ADSS1, ITGA6, UACA, TSC22D3, INSIG2, ATP2B1, NKTR, SETD5, SPSB2, ANAPC13, PHLDB2, AIFM1, ETS2, ITPRID2, AOPEP, NFKBIZ, TNFRSF1A, EFEMP1, ALDH4A1, PSAT1, WWC1, GPX2, NAV2, CD55, NOSIP, APOE, CHD1, CCM2, GABBR1, FOXN2, PLEC, PFKFB3, AURKA, MTMR4, PCSK9, PPFIBP1, OBSCN, RAP1GAP2, DENND4C, PRPS1, G3BP2, NEFM, MAF, VWA1, PPFIA4, ABTB2, SPAG9, POLDIP2, RPP25L, TNKS2, CFH, AEN, KDM6B, RHCG, STUB1, TP53BP2, LRP11, TNS1, TPD52L1, ZBTB10, TRIM3, MID1, ENO2, ANGPTL4, NEURL3, LACTB2, PON2, PIK3C2A, HMGA2, C1R, PTPN6, MACROD1, UBR4, MSRB2, PTPRH, CLINT1, FGFR1, CCNL1, RNF38, ACSF2, REEP2, YWHAG, CTNNB1, RNF135, GLIS3, SERTAD1, HYAL2, PTGR2, ALDH3A2, PRKCA, RHOV, FAM168A, GOLGA3, P4HA2, SACK1G, PRRC2C, KCTD7, MAP3K2, MINK1, ZFC3H1, PIGA, CSNK1E, PRPF38B, IL6R, ST3GAL1, AFF4, RHBDD2, VPS25, PACSIN3, IMPA2, GADD45A, NUP210, CSGALNACT2, TMBIM1, WNT9A, METRN, PBX1, DIS3L, NPTX1, HNRNPH1, HBEGF, ANAPC5, CAP1, MRPS34, PRSS23, QSOX1, NFKBIE, IFT43, BAK1, SAV1, MNT, PCED1B, SERTAD3, ARL8B, AAAS, SAMD4B, MMP1, UBE2H, EVA1C, MCM3, PARD3, WDR46, PJA2, CXCR4, CDKN1C, AHDC1, LRP3, HAUS6, ESYT2, CLN8, NDUFA8, TNFRSF10B, GIPR, TEX264, IGFBP7, CPEB4, EIF4A3, CTPS1, ACAT1, ARID3B, CCN5, DHX30, MAGEF1, SAMD11, GALNT1, HDGFL2, COL5A1, CLDND1, MIMS1, PDE10A, BCOR, PLXNA3, ZDHHC12, ETFB, TYMP, CSNK2A1, LAS1L, SCO1, CCDC186, P3H4, EGR2, TBCD, TACO1, KLF10, PEPD, STOML2, OTUD7B, ANXA10, PTGES3, HPGD, FGFR4, IGF2R, DDX39B, ATP5MC1, AVPI1, HIF1A, KRT81, KCMF1, RASSF7, LCN2, B3GNT5, CXXC5, MSMO1, CLMN, CCSAP, PLAUR, SF3B1, FARSB, MDK, ENTPD4, B4GAT1, CUTC, FOXO3, CALU, DHRS3, BIRC6, PGD, IRAK2, MT-CO1, IFITM2, LGR4, SNAP25, CHCHD6, GTPBP1, SEC31A, NOTCH2, TRIM11, MORC4, NR1H2, CERS2, MEX3B, MMP7, ERF, CLMP, CLU, APEH, MLKL, CD59, FA2H, DIS3, DDX56, FARSA, SYNCRIP, KLF7, SOCS1, EXD3, FAM234A, SPEN, SMURF1, FOSL1, RPA3, SCN1B, IQGAP1, OGA, GAMT, SMG1, PCIF1, MINDY2, EFEMP2, MCTP1, RCCD1, H1-2, MICOS13, ZDHHC9, IGFN1, OPTN, DMRTA1, SLC25A37, MAT2A, DNAJC22, PSME4, SEC16A, RRAD, AURKAIP1, PCK2, SQLE, NMRAL1, DYRK2, RCOR1, DCBLD1, IFITM3, MKKS, MYH14, AURKB, TBL3, RNF169, RREB1, SLC27A2, RFXANK, UGT1A7, F3, SLC16A1, ZFYVE19, KLC1, TXNIP, GUK1, AEBP2, NR2C2, MORC3, BHLHE40, NUDT4, ZMIZ2, CD99L2, KAZALD1, POFUT2, PEA15, RIOK3, ANKRD50, SLC6A8, UBP1, GABRB3, PPP4R3B, MCL1, EML3, PER1, TMEM147, AKAP12, MACF1, NHERF1, BIRC3, TMEM255B, WDR26, FAM107B, LRP1, KLHL15, PGRMC2, CD109, PLEKHG5, PLK3, GFPT2, PCCB, TMEM158, CEACAM6, TGFBR2, RELA, CD70, RYBP, TRAM2, GPATCH2L, NUDT18, TSPAN33, ANTXR1, C5, DEDD2, ST3GAL4, SPRY3, B3GNT2, FAM53C, SLC17A7, ITPRIP, ST3GAL5, ITPR3, REEP4, GPS1, CSF1, FOS, PTPA, SPTY2D1, UROS, ITGB4, CENPB, HDHD5, EPHB4, PRSS3, CCDC25, KAT14, H1-0, CXCL1, OGT, NFIL3, BPTF, SMTN, FNDC3B, REEP6, DCUN1D3, FGA, BCL6, OXSR1, FCGRT, MAFB, REL, SCRN2, RBPJ, DPP7, DUSP23, ST6GAL2, AGR2, MT-ND3, PSMB3, ACBD6, ORMDL3, BAG3, PEG10, CLDN12, GBF1, DUS1L, TP53INP1, ARL4D, STK11, PDK4, B9D1, SEC14L1, PRDM1, CNOT1, MNMIP1, SH3BGRL3, BRAT1, FOXC1, TJP3, UQCC2, EEIG1, NMB, BICD1, ITPA, PGM2L1, RIC1, TOB2, SNAI1, NDUFAF8, USP34, HSPA5, CELSR2, BABAM2, COG3, TRIB1, ABCG2, PHF3, DSG2, IDS, SOCS3, YPEL4, OTUB1, GEM, LAMC1, ZEB2, SP3, NRIP1, UGCG, BICC1, ZCCHC2, CAPN12, MRPL58, FUCA1, STC2, SLC2A1, ZFP36L1, C1GALT1C1, PITPNC1, TNS4, BRD4, PORCN, AKR1B10, SLC7A11, TPBG, RSPO3, TMEM37, PAPPA, KDM5B, LOX, ATP5F1D, ARHGAP5, PLEKHA8, MRPL34, ISCA1, GLRX5, ANO6, SMS, MT-CO3, CCDC34, CIB1, FGB, ECI1, ATF3, CASC3, PNPLA8, MET, SPRY4, PIDD1, BCAM, MAGT1, RGP1, CNOT12, HDDC2, RASD1, ALDH7A1, EPHA2, RND1, SLC38A10, CYBC1, ITGA2, ITSN2, JUNB, PRMT2IP, HSPA2, BNIP3L, SNAI2, ISCA2, PLA2G4A, SPTAN1, SNAPC5, SEMA6B, ZBTB11, NR4A1, SHMT1, GNG11, MAP4K4, ISOC2, GALK1, TIGD5, SINHCAF, SACK1H, TCEA2, KDM2A, BACH1, RICTOR, SPAG7, N4BP3, ELL2, EID2, TRAFD1, DUT, FAM199X, MRPL24, DOT1L, CA11, EPAS1, TSC22D2, ERRFI1, AHNAK, ULK1, CORO6, WDFY1, MEGF8, ARAP1, DYNC1LI2, SQSTM1, SEC24A, RBM42, MCM7, MAP2K3, HEXD, DDX5, HSD17B8, NUSAP1, COX14, GADD45G, C1QTNF6, PDHB, MAN2A1, LOXL2, NAA10, ANXA3, GSTZ1, LDHA, CYB5A, CXCL8, OSER1, GALNT10, EIF4G2, CIDEC, CEP170, SEC24D, MYLIP, AKR1A1, KDM3A, MMP15, LXN, SERPINB9, RESF1, CCDC137, APP, USP36, UCP2, NPC1, ARL17A, CCL2, CRTAC1, ISG20, CREB5, NUP58, SLCO4A1, RPUSD1, TRAPPC6A, CCS, ANXA8L1, PEX6, MAPK6, NUMB, KMT2A, TM4SF20, C2orf68, CITED4, PCYOX1L, SIAH2, SEC61G, BTN2A1, SLPI, FCHSD1, ZFAND2A, BBC3, NCOA3, GADD45B, RELT, MRPS26, RECQL5, RUNX1, CSRNP1, DMXL2, CEMIP, PPP1R18, SIRT3, WASF2, KCTD9, DCXR, TRAF4, NDUFS8, ERBB2, MAFK, ZNF319, LTBP4, ATXN10, BOLA1, UHRF2, GRAMD1B, CA2, AMOTL2, TUFM, SLC33A2, H2BC21, HERPUD1, DYNC2I2, SEPHS2, ZEB1, GPRC5A, SZT2, ZNF143, PDLIM5, ID1, MSRB1, TMEM129, SLC9A1, DUSP8, PHB1, TMEM160, TAMALIN, RNF220, LRWD1, ADAM17, CXCL3, TOMM40, MMP10, ABCC3, VIM, STK4, IRF2BP1, IRF3, MYADM, ERI1, COA3, SERTAD2, SEMA7A, PNRC2, WTIP, LPIN1, GABRA5, HSPBP1, PICALM, TKFC, TRRAP, G6PD, TM7SF2, EIF5, HKDC1, EP300, ATP13A3, HSPA1B, SLC25A1, STARD7, CAD, SPOCK1, SFN, GATD1, MICAL2, YTHDF3, CELSR1, ATP2B4, F11R, CUEDC1, UGT1A1, KDM5C, ROGDI, ANKRD37, FBN2, IRS1, CYTH1, ZNF292, SOWAHC, KRT15, PRRC1, LARGE2, FCGBP, FRMD8, SELENOO, HSPH1, WEE1, THAP7, CELF1, CD24, TIPARP, GGT5, RUVBL1, TREM1, SLC39A11, EPDR1, TOR3A, ATP5PF, TRUB2, EID1, PSD3, MICAL3, NDUFB1, C11orf86, CYP24A1, DARS2, UBR5, LRP5, EBNA1BP2, HCAR2, SH3BP2, GZF1, CPS1, MRM1, CBR1, ASB1, GSK3B, RB1CC1, SMARCB1, CSF2, BCL11B, VEGFA, CENPX, PIR, PLXNB3, ALDH1A1, CDR2, TNKS, NDUFA3, ARC, HK2, TRAPPC2L, STAT1, SCARA3, OSMR, LDLR, MZT2B, MECR, RALGDS, SLC9A7, LRRC8D, FRMD6, MID2, ACADS, PON3, SESN2, KRT18, NME3, ING4, AKIRIN2, HPS6, BDNF, SAC3D1, SERPINE1, CCND3, TST, POLR2A, GNA13, CBL, SRM, FBXO11, NR1H3, RBCK1, RND3, PTTG1, RSRC2, FEM1C, EDEM1, FLAD1, USP12, ZNF697, KIF5B, TSPYL2, NGLY1, PLIN2, NTHL1, HSPA8, CENPT, CHCHD1, FTSJ3, SDC4, KIF22, DPM3, TMF1, NOMO2, MUC5AC, AKAP13, AKR1C2, GPI, ICMT, INSL4, MCM5, GSDMD, SAMD8, PTK6, CHD2, FBXO2, P4HA1, UBC, HIPK3, DDX3X, NDUFS3, LAMTOR4, SPTSSA, ACBD3, TSEN54, LRRFIP1, PFKFB4, SEC24C, ATRAID, RAB11FIP1, HELZ2, ARF4, VPS13C, LIMD2, NDUFB10, TMEM106B, NDUFA6, ITGB3, HINT2, PPP2R2A, MT-CO2, BZW1, PPTC7, KLF13, TMEM134, ANXA13, PIM3, HMGN3, ANKRD11, SMIM14, KIFC3, LAMC2, SELENBP1, TNFAIP3, ERP29, SLC25A36, SPR, SDE2, SF3A1, MXI1, FGL1, PAG1, MSL1, ZBTB5, BTAF1, INHBA, BIRC5, ARID5A, CETN3, ASAP2, ENTPD7, VAMP1, KATNB1, ANXA4, ERH, SPC24, HIC2, ACBD4, MTSS1, GSE1, CDC42SE1, GFPT1, SYNJ2, CCDC88A, PMAIP1, BACE2, MIF4GD, HSPA6, DDX17, RNF5, ADM, LRRC8A, PRKAB2, LRRC45, MAFF, PEX16, MVP, MYO5A, TAOK1, FNBP4, IER3, APRT, INO80C, DMTF1, NDUFV1, GABARAPL1, SLC12A9, SLC7A2, UGT1A9, MR1, MAP1LC3B, STEAP3, TFRC, LHPP, H4C8, BTG1, MIDN, RERE, ZNF267, CSNK1A1, LAMB3, RGS16, BMP6, CDCA2, DUSP5, LLGL2, RAI14, SUSD6, SOX9, DYNC1H1, MSI2, INSIG1, WIPF2, PGP, HPCAL1, TGFA, GSTK1, MEF2D, CXCL5, NEFL, TUT7, CORO1C, DSP, PLOD2, JCAD, LTN1, DDIT4, WSB1, ARFRP1, JMJD1C, OXLD1, EIF4A1, EPHX1, SLC22A3, COASY, NLRP1, MYO9B, DKK1, CREB3L2, NHERF2, USH1C, TUG1, ZNF526, TSPAN14, PPP1R15B, TNFAIP2, PLEKHM1, EHD1, RHPN1, CIMAP1B, NDEL1, KIF12, NCOA7, TIMM10B, STARD4, PCED1A, MIDEAS, CNNM4, GET3, TFPI, GNAI3, CEP170B, GFRA2, NNMT, NTRK3, MRPS7, ZSWIM6, EIF2AK3, LRRC20, LMF1, BAIAP3, RLIM, CHST7, NFYA, KANK1, JUN, C12orf75, OCEL1, RAB26, LGI3, TEDC2, CD164, SH2B3, QTRT1, MAPK8IP3, CDH1, HTATIP2, ADAMTS10, UPP1, RIPK4, P3H3, RALB, THBD, IGFBP3, RNF168, FSTL4, PATL1, GSTP1, MRPL2, TYSND1, VLDLR, DDIT3, SRPK2, TMEM97, PPARG, CD14, PDGFRL, GAB2, TIMM10, HMGCS1, TNFRSF11A, CLTC, ARL5B, WDR45B, FGF2, ARSL, FBRS, SPARC, CISD3, ATXN1, CDR2L, HNRNPL, ELF3, SLC39A14, ZNF710, C17orf75, NDRG1, PYGL, FOSB, MRPS23, SON, BRWD3, ALDH3B1, ZNF770, GLIS2, ZNF207, RASSF1, HIVEP1, RAPH1, LSM4, PTGER4, PIK3IP1, FNBP1L, LANCL1, NEDD8, ORAI2, TMEM205, CDT1, IRGQ, SMIM30, DNAJB9, COQ9, NUFIP2, RAB8B, KHDC4, NET1, ANTKMT, CRLS1, KIF2C, H2BC18, KANSL1, WHRN, FSCN1, NDUFS6, NGRN, OSBPL2, SLC35F6, PAXX, RASSF10, NFAT5, PPP2R5B, CLIC4, NKX3-1, TMEM203, DGCR6L, MVB12A, PJA1, NAT14, SBSN, TBC1D20, TRIM52, HGH1, PTGES2, CD82, MTLN, TRIO, ALDOA, ERI3, COA4, L1CAM, TRIM16, PSMB6, KIF16B, PHLDA2, PXN, RBM33, TUBA4A, TMEM161A, NOCT, CACNG6, ECHS1, IL1RAP, DNPH1, DUSP10, CRABP2, ABCA1, AFMID, ABCF2, SH3KBP1, MON1B, PPP2R2C, PNRC1, HSPA1A, GAPDH, PIKFYVE, NEMP1, CLK1, HILPDA, NXN, ITPR1, TANC2, ATG9B, NICOL1, RPL26L1, SUMO3, TRIP6, HMBS, DNAJB1, GTPBP2, CTSD, PBXIP1, FAM162A, NAA38, GOLGA4, UBE2T, POLG, TP53INP2, SFRP1, ASAP1, KLHL21, TSR3, COQ8A, KDM7A, PRKCE, AKR1C1, ERAL1, MAP2K1, PPIE, LTB, IER5, MCRS1, EMP1, CDC42BPB, MRPL4, HNRNPLL, VARS1, ICOSLG, RNF144B, HAS3, PSMA3, MUC5B, CHORDC1, HELZ, EGR3, C3orf52, CHML, RPH3AL, MEX3C, POFUT4, C1QBP, PRP4K, SLC5A3, BEX4, MRTO4, RCN2, COMTD1, AFDN, MGST1, ERO1A, ZBTB43, ABL2, C11orf96, KIRREL1, TNFSF9, DNAJB2, SERINC1, RHOBTB2, RAC3, RPUSD3, PBK, UBE2O, IER5L, KMT2C, PPARD, LRRC15, TNFRSF10D, SDHAF1, ARHGAP26, C8orf33, WDR18, LBP, NUDT1, EGR1, ATOH8, CCDC106, RBM12, PDGFA, ZNF217, UBXN7, SRRM2, CNOT8, MXD3, FBXL15, IDH1, DUSP6, KLF6, ZFP36, FGG, ERBB3, EGLN3, CCNT1, CAPRIN2, SDSL, SLC2A3, ABI1, KIF20A, FAH, DUSP1, ZNF592, FGD6, GAN, POLD2, SRRM1, PCF11, PA2G4, MYEOV, ETV3, NR1D1, NRIP3, FZD2, STC1, SPSB1, LAMTOR1, HR, CDK12, UBAP1, TACC3, USP5, NAA60, IL15, FEM1B, TM4SF4, DNAJB4, IL6ST, YOD1, TBC1D7, PPIF, SMAD6, APAF1, LAMA3, SNRNP25, SLC6A6, ARRDC3, MCM4, FASTK, CUEDC2, DOC2B, ARHGAP21, CTNNA1, PRPF31, MT-ND4L, WSB2, STEAP1, HMGCR, KLF4, TRIM65, NAGLU, EHD4, CREB1, MCM2, SUN1, RHOBTB1, RPL7L1, CPLX2, PIM1, GPAA1, HSD17B10, RBM23

Column: 12885_2019_6217_MOESM4_ESM.xlsx-RNAseq_A549STATvsA549Luc_DEG-Gene_id
Caption: that the knockdown of STAT3 reduced the viability of lung cancer cells significantly (Fig. **4**)  Additional file 4: Table S4. Differential genes in the A549shSTAT3 cells analyzed by RNAseq. (XLSX 109 kb)
Genes (940): BIRC3, CEACAM1, AP1M2, BHLHE40, MSH6, CREBL2, MIS18BP1, NUP205, AURKB, NR1H3, CYFIP2, MLPH, ARHGAP18, SPX, BRI3, HJURP, RAD51C, PLEC, LSR, RELB, CLSPN, MTUS1, ODC1, CCNE1, PRODH2, EXO1, DBF4B, PON3, SMPD1, ZNF217, LAMB2, BLVRA, TNRC6A, BCL6, NCAPG, NUP188, CAMK2N1, GIPR, ALB, COL18A1, LHFPL2, CACNG6, MFSD2A, JUND, PDLIM1, MCM4, AGPAT2, FGFR4, AKAP11, IL6, IFITM2, RACGAP1, LTB, MAP3K14, LLGL2, SLC51B, NAGLU, MKI67, TOM1, CD14, ITIH2, SLC12A2, ATF6, SCN1B, PRR11, TNFAIP2, TPX2, MELK, TUB, COL1A1, MIS18A, KCNMA1, TNS2, ALYREF, DUSP5, SDF2L1, GASK1B, CD38, ASTN2, C1QTNF6, RALBP1, STARD10, FAT1, CTSD, EFCAB14, NCS1, IL1R1, TICRR, IGFBP1, AURKA, KIF23, LCN2, FCGBP, BMPR2, DDR1, FGB, CIP2A, SACS, CSF3, USH1C, CDH17, HSPA4L, LOXL2, NT5E, AKR1C2, SPARC, CHPF, KIF11, SOAT1, PTK2B, SMC4, ANLN, RBM14, PDIA3, SSH3, SCARA5, EREG, GPRIN3, GGT1, HKDC1, PXDN, CSE1L, CACNA1H, PPAT, EGLN1, GHDC, ARHGEF10L, ATL2, PLK4, AHCTF1, FOSL1, COX17, CACYBP, CA12, DNAJC9, MYOF, POLR1A, GINS4, ATAD2, PKDCC, HYOU1, B2M, COA7, HELLS, CDH1, POLQ, ZCRB1, ARL6IP5, SEMA3B, ORC1, IQSEC2, ASAP1, RABEPK, CNTNAP3B, JRK, SMIM14, PRR15, CDC25A, ZWILCH, SYNM, CTSF, DDIAS, HDAC5, POLR3G, HSP90B1, AKR1C3, SOX2, MFGE8, SPINT2, PLEKHH2, LTBP3, GREM1, MCM7, PLPP1, RIF1, GLP2R, STMN3, MARCKS, RFC3, RAP1GAP2, POLR1E, TK1, BAMBI, PAM, CCPG1, NAMPT, ST3GAL5, PLCXD2, MCM2, VPS18, SSR2, RIPK2, PCSK6, SLC5A3, SMURF2, PTPN14, TTC39A, C11orf68, MGST1, ARHGEF28, ARHGEF16, AMOTL2, RPH3AL, MAP3K12, MICAL2, CEACAM6, NFKBIA, KPNA2, NHERF2, SLFN5, MEGF8, QPCT, ERBB3, CKB, ABCG1, RCC2, SLC7A7, BICDL1, HEATR6, BCL3, NECTIN2, GPRC5A, TRMT6, NPHS1, FABP5, CSGALNACT1, ARSL, CENPO, KAT6A, CPD, CYBA, RSPO3, CXXC5, STAMBPL1, LMCD1, GFPT2, BLM, CORO1B, NUP58, TRAPPC6A, C2CD3, MAPKAPK2, GEMIN5, CYP4F3, KIF14, ITGA5, KIF20A, SERINC5, TENT4A, PTPN12, EZH2, HAPLN3, SLPI, ID2, CXCL2, SEMA4B, CSF1, MYDGF, FNDC3A, HID1, INHBB, C4BPA, MR1, MGLL, PUS7, ZFP36, SLC16A2, NR4A1, TGOLN2, ABLIM1, WSB2, SMOC1, C1R, SAT2, HGD, CKAP2, SKA3, CRIP2, RASEF, WWC3, TUBA1B, PFKFB3, RMI2, RPIA, RAB3B, HERPUD1, NFKBIZ, RND1, PLD1, HIF1A, LBP, SYP, SMPD4, SRC, TSKU, SLC16A1, SLC67A1, KLF10, GRN, PLEKHH3, C6orf141, CRY1, NOTCH3, UBASH3B, DSP, IRF2BP2, SFN, AMBP, UTP4, NCAPD2, BDKRB2, RARRES1, BUB1, KRT19, INCENP, ANXA13, SLC29A4, EEF1D, IGF2R, TNFSF15, SLC12A7, CDA, GTF3C4, DUSP14, CEP78, BRIP1, TTC39B, PTGS2, RFK, PPME1, VWA1, DHX33, DHX9, LIF, EPDR1, CD99, KCTD1, UBALD2, SLC5A6, CYSTM1, KIF2C, BMP6, TPCN1, ABCA7, DNAJC22, EGR1, TCIRG1, CXCL1, PLAU, LRP5, PTPN6, CTSL, RHOBTB1, SCARB2, MCM5, HMGA2, ICAM1, FBLIM1, FKBP10, TAPBP, DHRS3, SFRP1, CD63, TFAP2C, PROS1, SFMBT2, MCM3, CDC42EP1, KIF18A, IGFBP3, FRMD6, MUC5B, ETV4, FAM241A, FAM234A, LAMA5, LMNB2, CCDC85B, GOLM1, CASP2, CHP1, RTL10, RDH10, G3BP1, HIPK2, MCM10, EPS8L3, WDR62, SCD, RAB31, CDC42EP3, GRAMD1A, SPP1, TNS1, PC, DMKN, SORD, LXN, CIT, FOS, CDK6, LTBR, TSPAN15, TLE4, DDX21, SULT2B1, CCNA2, INSL4, DNAJC3, TGS1, SPEN, ZFR, AEN, TEAD1, MED20, HFE, NUP153, ANXA4, DNAJC12, FANCI, PRKDC, NUCB2, TC2N, FGA, TJP3, TSPAN13, ATP9A, AHNAK, GPRC5C, IL18, CKAP5, NEDD4, NR0B1, MANSC1, FXYD5, TF, KIF22, SREBF1, CORO2A, AGFG2, TLCD1, IL4R, RHCG, S100P, CEBPB, LAMB3, CD99L2, CCDC88B, ADAM15, IGFBP4, CTSB, IFNAR1, CXCL8, MYO15B, H2AX, UBE2S, DLGAP5, PPM1D, CALCOCO1, RFC5, SUCLG2, PAPSS2, HSPA2, PON2, BTG2, B3GNT3, PTGES, UTP20, COL16A1, MIA2, GCLC, SLC45A4, STC1, DDX3Y, FN1, SORT1, TRIB3, ITM2B, AQP3, STC2, GTF3C6, SMARCD3, GSDMD, DOCK10, HIPK3, IRAK2, AGTRAP, CDCA3, RCC1, TP53I11, CDCA2, TFPI, AGPS, ST3GAL1, SGO2, TOP2A, XPO1, PBXIP1, ARSA, CPLX2, FOSB, PPFIBP2, ALDH2, MDN1, DKK3, SLC40A1, CFH, TMEM59, SINHCAF, AKR1B15, GLI2, VGF, FADS1, RAP1GAP, LRP11, AGR2, RRS1, TM4SF4, TMPO, CEBPD, PODXL2, ANKRD33B, GPCPD1, GNG11, APOH, RAB37, UBE2C, RFWD3, CREG1, CDCA5, CXCL5, CP, UBB, ERN1, SPDL1, FOXM1, CAV1, HSD17B14, RHOV, IQGAP2, KYNU, G0S2, DICER1, MRC2, PTPRU, TP53INP1, WDR5, RRM2, NCAPH, NTS, BMP1, GLUL, PLPP2, CPT1C, ANKZF1, BBLN, PFAS, SLC39A8, THBS1, SFPQ, PERP, CENPK, CNTN1, CES1, AMIGO2, EEF1A2, IL32, GPX2, TNFAIP3, RBP4, DNAJB4, ELF3, MYO18A, WDHD1, FIGNL1, STRA6, MDM2, NUP93, TAF15, SLC46A3, SIRT2, PLIN2, ATP1B1, JUNB, RBCK1, IDUA, THSD4, CLMN, HNF4A, RAB27B, LRP10, SLC23A2, PEG10, TRIP13, COL4A5, SKP2, LGALS3BP, STIL, TIPARP, SREBF2, PBK, STEAP2, MAGT1, SMOX, MEPCE, PPTC7, PLAUR, SLC2A6, NCAPG2, ZNF703, ABTB3, EPB41L2, ITGB4, SPAG5, CYB5A, HLA-A, TACC2, CLDN2, E2F1, AHCYL2, SEZ6L2, SERPINB1, SIRPA, THRA, TM4SF20, SERPINA6, COL3A1, PKIB, NOL6, VEZT, SMARCD1, MVP, PLOD2, CCNB1, DCBLD1, TUBB4B, PCSK9, FDXR, PNRC1, CDC20, CFD, DAP, PSAT1, GPR108, FGG, SULT1C2, KLF13, BLVRB, ST8SIA4, DNASE2, GAA, SERTAD1, GEMIN4, ADAMTS10, MSH2, TRIM28, ERLEC1, FYB1, WEE1, MPST, ESPL1, ROBO1, BYSL, CDCA7, PCDH9, SNRNP25, TIMP1, CAVIN1, IFI35, ARRDC3, FCGRT, ENO2, TSC22D1, MUC5AC, FGL1, TPP1, CTSA, EPS8, OPTN, HEXB, WDR43, GPX4, RPS4Y1, LIPH, ASF1B, SERPINE2, TSC22D4, TMEM156, ARRB2, HR, LMTK3, SLC2A3, MARCHF4, GAL3ST1, SACK1D, MCM8, DTL, CHGB, CD46, RUSC2, RBM12, GCNT3, SPTSSA, APLP1, PLD5, TBX3, LENG8, PDZD8, KCNK3, KIFC1, ARHGAP26, KIF18B, CDC6, C1QTNF1, MAD2L1, BTG1, SLC16A4, HHIPL2, EBF4, HMOX1, TST, ORC6, CENPE, NUCB1, BUB1B, NCOA7, CCL2, MYRF, GALC, AKR1C1, KIF4A, SOWAHC, ATP2A3, FADS2, AXL, UNC5D, F11R, SLC22A3, DCAF15, TASOR2, CHST15, DPYSL5, TUBB, CHD3, EML2, GINS2, MYEOV, PURB, E2F7, HTRA1, UHRF1, KIF20B, TGM2, CAPG, JUP, LPAR1, COL1A2, P3H3, KLHL15, OSMR, WTIP, TMEM132A, SCPEP1, ITPR3, POLR1B, XRCC2, PGGHG, GLRX, SERINC2, EFNA1, FLRT3, NPTX1, ITGA2, DHCR24, SH3TC1, SQOR, JUN, POLE, PLEKHA6, IER3, LAMA3, SYNE1, RBFOX3, GINS1, APOE, ACSL1, NOXA1, FIBCD1, TENM3, FA2H, CLSTN3, FANCG, KNL1, MMD, ANXA3, OSBPL9, TRIM31, ZNF574, ERMP1, NCAPD3, PLXNB1, GSAP, RPL22L1, MAFK, ASS1, TMEM37, POLA1, LGSN, FURIN, CTSS, HCN2, PDZK1IP1, ZNF467, ABCC3, GDF15, ASAH1, CTPS1, UNG, SAMD11, CCL20, RBM47, SH3PXD2A, ACOX2, CLIP2, BCL2L12, SPDEF, IFITM3, TNIP1, KIFC2, UAP1L1, CA11, C1S, FAM20C, DSG2, VEGFC, DUSP16, GLB1, SAT1, SELENBP1, NTN4, C1RL, RPA1, ICE1, TP53I3, PTP4A3, RAB26, TPBG, SEL1L3, CTSC, IL15, GRAMD1B, FBN2, POLD1, FMNL1, CDCP1, RNF43, ECE1, CCND1, CD44, PKMYT1, DNMT1, CENPF, A4GALT, SLC16A3, SNAP25, ERCC6L, XBP1, NEU1, ADGRG1, NF2, CDK2AP2, ELL2, PDLIM5, INA, CTSZ, STEAP1, DEPDC1, ARHGAP11A, CCDC68, B4GALT1, STARD7, AKR1B1, LIG1, PLAGL2, LGR4, KIF12, GDAP1, NASP, GABARAPL1, TESC, P4HA3, MMP7, ACSF2, C3, POLR2A, TOB1, CYP1A1, LMNB1, EBNA1BP2, BDNF, FAM177A1, ACSL4, MGME1, DMTN, CDCA4, DOK4, HMGCL, PLA2G4A, SMC2, IFNGR1, IPO5, CD55, FMN2, RAB3D, MAP3K8, CDK12, SCAMP5, OSGIN2, RTN4RL2, LMF1, EPHX1, DPYSL4, DCDC2, CACNA1D, ZC3H12A, CXCL3, MYBL1, STT3B, DEPDC1B, DHFR, TUBB6, TNPO1, PADI2, CDCA8, C5, LGALS1, SCP2, TRNP1, UCP2, CRELD2
